Paper: PMC12415448
Source: Rummagene, which extracts columns of genes from supplementary tables. Genes are given as human symbols even where the study used another organism, and not in the table's order.

Column: ab-24-0824.nxml-Table_2-Genes
Genes (8): STAT3, GAPDH, PRKACA, WNT2, KLF6, MAPK1, TYR, WNT1
